Source: Rummagene, which extracts columns of genes from supplementary tables. Genes are given as human symbols even where the study used another organism, and not in the table's order.

Genes (7): CRH, SKA2, CRHR1, FKBP5, CRHBP, CRHR2, NR3C1
Column: brainsci-13-00584.nxml--Gene
Caption: childhood trauma, post-traumatic stress disorder (PTSD), depression, and psychiatric risk are shown in the **Table 3**  The methylation state of genes that influence the activation of the HPA axis and reported in ELS, PTSD, MDD, and psychiatric riskNGRNR3C1BNDFFKBP5CRHBPSKA2CRHR1CRHR2CRH

Paper: PMC10137175
